Paper: PMC5411855
Source: Rummagene, which extracts columns of genes from supplementary tables. Genes are given as human symbols even where the study used another organism, and not in the table's order.

Column: ajas-30-6-893.nxml--Abbreviation
Caption: The results of MS analysis are shown in **Table 2**  Identification of 16 differentially expressed proteins expressed among the three groups by mass spectrometryGCC4PON1A2MEN1APOA4AATHP
Genes (8): EN1 HP PON1 A2M C4A GC APOA4 SERPINA1
